Paper: PMC5909736
Gene lists read by software from the paper's tables and supplementary files (Rummagene). Names were converted to human gene symbols, whatever the organism studied; row order is not kept.

Column: mmc2.xlsx-AnnotationTable-Gene
Caption: their promoters in one or more of these three data sets (Figure 1B and **Supplementary Table 2**)  Supplementary Table 2Annotation of 90 Wnt target genes in neuroblastoma, showing feedback/negative regulators, and identification as B catenin/TCF/LEF targets in other cell lines. Expression levels are also indicated in SK-N-BE(2)-C cells after 6 H Wnt3A/Rspo2 induction and in controls as determined by using RNA-Seq (FPKM)
Genes (87): ARHGEF28, TBX18, NRP1, KREMEN1, FNBP1L, MSX1, DLC1, ETS1, ADRA2A, ZBTB38, NEDD9, FGFR2, SEMA3A, TSHZ1, AXIN2, RASSF3, IRF2BP2, HIPK2, CHST2, GOLGA7B, VLDLR, LHFPL2, DUSP4, ANGPT1, C6orf132, ARHGAP22, NKD1, SLC37A3, BMP4, ENC1, RGS13, UBE2QL1, AMER1, PLCL1, DKK4, CHODL, RGS2, HTR2B, NPY2R, NRP2, NEFM, CACHD1, ZNRF3, ABCA12, HS6ST1, PCDH18, SCN9A, HDAC9, WNT11, SLC7A14, ASCL1, EPAS1, PALMD, ARHGEF3, ETV6, ATXN1, LHX9, DCLK3, KDM7A, GLRX, HTR1E, TNFRSF19, MMP16, PRLHR, PPP2R5E, RGS16, EDNRA, TSHZ2, FAT4, MTARC1, GRK5, ADAMTS14, LIX1, ZEB2, PGM2L1, MSX2, PLPPR4, NME2, TRIB1, OPRM1, ZNF503, EFNB2, LPAR1, ARHGAP24, S1PR1, CDH10, DSEL

Column: mmc1.xlsx-primers_for_qPCR-Gene
Caption: RNAiMAX (Invitrogen), both diluted in OptiMEM media (Invitrogen). Sequences for siRNAs are shown in **Supplementary Table 1**  Supplementary Table 1Oligonucleotides used in this study
Genes (48): MSX1, TBP, FAT4, PALMD, MAP2, NEFM, NKD1, DCLK3, NTRK1, DKK2, NME2, NPY2R, KREMEN1, TWIST1, ANGPT1, NGFR, ETS1, LHX9, TSHZ2, SNAI1, GRK5, TNFRSF19, TRIB1, LIX1, NEDD9, AXIN2, EFNB2, ZBTB38, TWIST2, NEFL, FN1, NRP1, EPAS1, DKK4, SNAI2, ETV6, DSEL, UBE2QL1, WNT11, VLDLR, BMP4, ARHGEF3, ZNRF3, MSX2, FGFR2, CHODL, SYP, ASCL1
